Paper: PMC2564928
Source: Rummagene, which extracts columns of genes from supplementary tables. Genes are given as human symbols even where the study used another organism, and not in the table's order.

Column: 1471-213X-8-85.nxml--Retinoic_acid_degradation
Caption: acid metabolising enzymes were also studied, using whole mount in situ hybridisation for chicken RALDH**1**  Dynamic expression of genes involved in retinoic acid synthesis and degradation in embryonic chicken gonadsGeneRALDH1RALDH2RALDH3Retinoic acid degradationCYP26A1CYP26B1CYP26C1
Genes (6): ALDH1A1, ALDH1A2, ALDH1A3, CYP26A1, CYP26B1, CYP26C1
